Paper: PMC2824608
Source: Rummagene, which extracts columns of genes from supplementary tables. Genes are given as human symbols even where the study used another organism, and not in the table's order.

Column: v1.xml-Table_III-Gene
Genes (5): HLA-DRB1 HLA-DQB1 HLA-DRA BTNL2 HLA-DQA2
